Source: Rummagene, which extracts columns of genes from supplementary tables. Genes are given as human symbols even where the study used another organism, and not in the table's order.

Genes (916): AADAT ACADL ACBD5 ACOT1 ACVR1C ADAM19 ADAM32 ADAM9 ADCY3 ADCY9 ADGRF4 ADGRV1 AFAP1L2 AGPAT3 AGR2 AHRR AKR1B10 AMOTL1 AMPD2 ANGEL1 ANGPT1 ANGPTL4 ANK1 ANK3 ANKEF1 ANLN ANO1 ANP32E AP3S2 APAF1 APBA1 APCDD1L APOBEC3B APOBEC3F APOBEC3G ARHGAP11A ARHGAP11B ARHGAP19 ARHGAP33 ARHGEF26 ARHGEF39 ARID3A ARL10 ARL13B ARL5A ARL8B ARMCX1 ARSJ ASF1A ASF1B ASPM ASPNAT ASRGL1 ATAD2 ATAD5 ATOH8 ATP10A ATP11A AUNIP AURKA AURKB B3GALT1 B3GNT7 BARD1 BBC3 BCAP29 BCHE BCKDHA BCL2 BEND6 BEX2 BHLHE41 BIRC5 BLM BLTP3B BMF BOD1 BRCA1 BRCA2 BRI3BP BRIP1 BRSK2 BTG3 BUB1 BUB1B C11orf71 C12orf60 C1QTNF2 C1S C1orf226 C3 C4A C4orf46 C4orf54 C5 C9orf152 CA11 CALHM3 CALML4 CAMK4 CAPS CASTOR1 CASZ1 CATSPERE CAVIN2 CBFB CBR4 CCBE1 CCDC150 CCDC190 CCDC71L CCDC74A CCL5 CCNA1 CCNA2 CCNB1 CCNB2 CCNE2 CCNF CCSAP CCSER1 CDC20 CDC25C CDC45 CDC6 CDCA3 CDCA5 CDCA7 CDCA7L CDCA8 CDH19 CDH24 CDH4 CDK1 CDK14 CDK15 CDK20 CDK5R2 CDK6 CDKL1 CDKN2C CDKN2D CDKN3 CDT1 CELF6 CEMIP CENPA CENPE CENPF CENPI CENPK CENPM CENPN CENPO CENPQ CENPU CENPW CEP128 CEP152 CEP55 CEP78 CERCAM CFAP70 CFB CHAF1A CHAF1B CHML CHN1 CHRFAM7A CHRNA5 CHST3 CHTF18 CHURC1-FNTB CIP2A CITED4 CKAP2 CKAP2L CKS1B CLDN1 CLDN7 CLEC2D CLGN CLIC5 CLMP CLSPN CLSTN3 CLTRN CMTM3 CNKSR2 CNTRL COBLL1 COL10A1 COL12A1 COL1A1 COL4A2 COL4A6 COL6A1 COL6A2 COXFA4L3 CPAMD8 CPAP CPED1 CRIM1 CRISPLD2 CRLF2 CRTAM CSPG4 CST2 CST7 CTDSPL2 CTSF CUL7 CXCL10 CXCL11 CYB5D2 CYBB CYP1B1 CYP2S1 DACH1 DBF4 DBF4B DBNDD1 DCK DCLK1 DDIAS DDN DENND2A DEPDC1 DEPDC1B DESI2 DGKI DHFR DHFR2 DIAPH3 DIPK1B DLGAP5 DMTN DNA2 DNAAF11 DNAH7 DNAJC22 DNAJC28 DNAJC9 DSCC1 DSG2 DTL DUS4L-BCAP29 DUSP10 DYRK1B DZIP1L E2F1 E2F8 ECHDC3 ECM1 ECM2 EEF1AKMT2 EFCAB5 EFR3B EGR3 ELAPOR1 ELF3 ELOVL6 ELOVL7 EMB EME1 EML1 ENPP1 ENTPD1 ENTPD3 EPB41L4B EPPK1 ERFE ERGIC2 ERLIN1 ERMP1 ESAM ESCO2 ESPN ETS2 EXO1 EZH2 F13A1 F2RL1 F2RL3 FAM111B FAM117A FAM13B FAM13C FAM161A FAM187A FAM227A FAM32A FAM78A FAM81A FANCA FANCB FANCD2 FANCI FBP1 FBXO10 FBXO32 FBXO43 FBXO5 FBXW10 FEN1 FGF11 FGFR3 FGFRL1 FHAD1 FHL2 FIRRM FKBP10 FKBP5 FN1 FOXM1 FRAS1 FZD8 GAA GABPB2 GABRR2 GALNT16 GALNT5 GAREM1 GARIN1A GAS2L3 GBE1 GCNA GDE1 GDPD1 GFRA1 GGH GHDC GINS1 GINS2 GINS3 GJA1 GK GLCE GLRB GLYR1 GOLGA8H GOLGA8O GPNMB GPR137 GPR15 GPR61 GPSM2 GREB1L GRIN2A GTSE1 GUCY1A2 GUCY1B1 H1-2 H1-4 H2AC11 H2AC12 H2AC13 H2AC14 H2AC15 H2AC17 H2AC21 H2AC4 H2AX H2BC1 H2BC11 H2BC12 H2BC13 H2BC14 H2BC15 H2BC17 H2BC18 H2BC21 H2BC3 H2BC5 H2BC6 H3-3A H3C1 H3C10 H3C12 H3C13 H3C14 H3C15 H3C2 H3C3 H4C1 H4C11 H4C12 H4C14 H4C15 H4C16 H4C2 H4C3 H4C8 H4C9 HASPIN HBP1 HCN2 HELLS HES2 HJURP HLA-DMB HLA-DPA1 HLA-DPB1 HLA-DRA HLA-DRB1 HLA-DRB5 HLX HMBOX1 HMGB2 HMGN2 HMGN5 HMOX1 HMSD HNF4G HOOK1 HROB HSD11B1L HSPB8 HTR1D HYAL3 HYDIN ICMT ID1 IDNK IDUA IER5L IFI27 IFI44L IFI6 IFITM1 IFITM10 IFT70B IGF2BP2 IGFBP1 IGFBP5 IGSF3 IL24 IMPG2 INHBB INSYN2A IQGAP3 IRF9 ITGA10 ITGA6 IZUMO4 JAM3 JCAD JMJD8 KDM7A KHK KIF11 KIF14 KIF15 KIF18B KIF20A KIF20B KIF22 KIF23 KIF24 KIF2C KIFC1 KITLG KLHDC1 KLHL24 KLHL28 KLHL29 KNL1 KNTC1 KPNB1 KREMEN1 KRT81 LAMA4 LAMP3 LBH LBHD1 LBR LEKR1 LHPP LIAT1 LIG1 LITAF LMCD1 LMF1 LMNB1 LMNB2 LMNTD2 LOC102724428 LPL LRGUK LRP1B LRP8 LRRC20 LRRC26 LRRC3 LRRC56 LRRC73 LRRC8C LRRK1 LRRN1 LSAMP LY96 LYAR LYL1 LYPLA1 LZTFL1 LZTS1 MACROD2 MAD2L1 MAEL MAF MAGED4B MAOB MAP1LC3A MAP7 MAP7D3 MB21D2 MBOAT1 MCM10 MCM2 MCM5 MCM6 MCM7 MCM8 MED20 MELK MFSD2A MGAM MGLL MICAL2 MKI67 MKX MMAA MMS22L MND1 MNMIP1 MOXD1 MRPS27 MTFR2 MTHFR MTUS1 MUC4 MUC5AC MUC5B MX1 MYB MYBL2 MYO10 MYO19 MYO5B MYO7A NAGLU NATD1 NCAPG NCAPG2 NCAPH NCK2 NCMAP NDNF NEB NEIL3 NEK10 NEK2 NEK8 NEURL1B NFIA NGF NHERF1 NHSL1 NHSL2 NIPAL1 NKX3-2 NLGN1 NLRP3 NMU NOD1 NOS1AP NOSTRIN NOTCH3 NOXA1 NRBF2 NRCAM NRGN NUCB2 NUF2 NUP210 NUSAP1 NYAP2 OAS1 OAS2 OAS3 OGN OIP5 OLFML3 OPRL1 OR10A2 OR2M3 OR2M4 ORC1 ORC6 OSMR OSTM1 OVGP1 OXTR P3H3 P3H4 PADI3 PAG1 PAQR4 PAQR6 PARP15 PARPBP PASK PATL2 PAX5 PAX9 PBK PCBP3 PCDH20 PCDHGC5 PCLAF PCNA PCOLCE2 PCSK4 PDE1C PDIK1L PDK4 PEAR1 PEG10 PGM2L1 PHLPP1 PI16 PIEZO2 PIF1 PITPNM3 PJVK PKMYT1 PLA2G4C PLAC8 PLB1 PLCE1 PLCH1 PLCH2 PLEKHA6 PLK4 PLOD2 PNPLA7 POC1A POGLUT3 POLA2 POLE POLE2 POLN POLQ POU2F2 POU5F1 PPFIBP2 PPIC PPP1R1C PPP2R2C PRC1 PRDM1 PRELID2 PRH2 PRIM1 PRKAR2A PROKR1 PROX1 PRRT1 PRSS2 PSAT1 PSTPIP2 PTGES PTGS2 PTN PTPMT1 PTPN18 PTTG1 R3HDM2 RAB3B RAD23B RAD51 RAD51AP1 RAD54B RAD54L RAMAC RAMP1 RARRES2 RASGRF1 RASL10A RBL1 RBM44 RBM47 RBPJ RCSD1 RECQL4 REEP1 REEP6 RELN RFESD RFX2 RGCC RGS20 RGS9BP RHOU RIBC2 RIMS2 RNASEH2A RNF112 RNF26 RNF44 RPL39L RRM1 RRM2 RTKN2 RTL9 RUMY1 RUMY2 RUMY3 S100A1 SACK1D SACK1H SALL2 SAMD4B SAPCD2 SARDH SATB1 SCAMP1 SCARA3 SCG2 SCIN SCO2 SCRG1 SCX SDR16C5 SEMA3F SEMA6D SERPINA1 SERPINE1 SERPINE2 SERPINE3 SEZ6L2 SFN SFXN2 SGK3 SGO1 SGO2 SHANK2 SHCBP1 SHISA3 SIGMAR1 SIK1 SIKE1 SKA1 SKA3 SLAMF7 SLC16A13 SLC17A5 SLC22A4 SLC25A20 SLC26A11 SLC26A4 SLC2A14 SLC2A3 SLC31A2 SLC36A1 SLC38A7 SLC43A2 SLC43A3 SLC45A1 SLC48A1 SLC4A4 SLC67A1 SLCO1B3 SLF1 SMAD9 SMARCD3 SMC4 SMCO4 SMIM31 SNAP91 SNED1 SNX10 SPA17 SPAG5 SPATA17 SPC24 SPC25 SPDEF SPOCD1 SPTBN5 SQSTM1 SSR1 SSX1 ST14 ST3GAL5 ST6GALNAC2 ST8SIA1 STAT2 STEAP1B STK26 STK31 STMN3 STPG4 STX12 STXBP5L SUSD3 SYNPO SYP SYPL2 SYT2 TACC3 TBC1D17 TBC1D31 TCF12 TCF19 TCP11L2 TEDC2 TESC TET1 TEX30 TG TGFB1I1 THAP10 THBS3 TICRR TJP3 TK1 TK2 TLR5 TMEM102 TMEM123 TMEM150A TMEM156 TMEM200B TMEM217 TMEM225B TMEM71 TMEM86A TMEM97 TMPO TMPPE TNFRSF13C TNFRSF1B TNFSF18 TOMM5 TONSL TOP2A TP73 TPM2 TPMT TPX2 TRABD2A TRAIP TRAPPC6A TRIL TRIM29 TRIM6 TRIP13 TROAP TRPC3 TSNARE1 TSNAXIP1 TSPAN12 TSPAN2 TSSK3 TTC21A TTF2 TTK TXK TXNDC16 TYMS TYRO3 UAP1L1 UBE2C UBE2T UHRF1 USP1 USP13 USP37 VASH2 VGLL4 VMAC VRK1 VSIG10 VWA2 WDHD1 WDR62 WDR76 WNK4 WWC1 XAF1 XK XKRX XRCC2 YPEL2 ZC3H6 ZCWPW1 ZFTA ZGRF1 ZNF25 ZNF320 ZNF367 ZNF467 ZNF488 ZNF519 ZNF599 ZNF616 ZNF618 ZNF714 ZNF724 ZNF726 ZNF836 ZNF90 ZSWIM4 ZWILCH ZWINT
Column: 40364_2025_856_MOESM10_ESM.xlsx-Diff_genes_heatmap_piR775-contr-Unnamed_1

Genes (874): AADAT ACADL ACBD5 ACOT1 ACVR1C ADAM19 ADAM32 ADAM9 ADCY3 ADCY9 ADGRF4 ADGRV1 AFAP1L2 AGPAT3 AGR2 AHRR AKR1B10 AMOTL1 AMPD2 ANGEL1 ANGPT1 ANK1 ANK3 ANKEF1 ANLN ANO1 ANP32E AP3S2 APAF1 APBA1 APCDD1L APOBEC3B APOBEC3F APOBEC3G ARHGAP11A ARHGAP11B ARHGAP19 ARHGAP33 ARHGEF39 ARID3A ARL10 ARL13B ARL5A ARL8B ARMCX1 ARSJ ASF1A ASF1B ASPM ASPNAT ASRGL1 ATAD2 ATAD5 ATOH8 ATP10A ATP11A AUNIP AURKA AURKB B3GALT1 B3GNT7 BARD1 BBC3 BCAP29 BCHE BCKDHA BCL2 BEND6 BEX2 BHLHE41 BIRC5 BLM BLTP3B BMF BOD1 BRCA2 BRI3BP BRSK2 BTG3 BUB1 BUB1B C11orf71 C12orf60 C1QTNF2 C1S C1orf226 C3 C4A C4orf46 C4orf54 C5 C9orf152 CA11 CALHM3 CALML4 CAMK4 CAPS CASTOR1 CASZ1 CATSPERE CAVIN2 CBFB CBR4 CCBE1 CCDC150 CCDC190 CCDC71L CCDC74A CCL5 CCNA1 CCNA2 CCNB1 CCNB2 CCNE2 CCNF CCSAP CCSER1 CDC25C CDC45 CDC6 CDCA3 CDCA5 CDCA7 CDCA7L CDCA8 CDH19 CDH24 CDH4 CDK1 CDK14 CDK15 CDK20 CDK5R2 CDK6 CDKL1 CDKN2C CDKN2D CDT1 CELF6 CEMIP CENPA CENPE CENPF CENPI CENPK CENPM CENPN CENPQ CENPU CENPW CEP128 CEP152 CEP55 CEP78 CERCAM CFAP70 CFB CHAF1A CHAF1B CHML CHN1 CHRFAM7A CHRNA5 CHST3 CHTF18 CHURC1-FNTB CIP2A CITED4 CKAP2 CKAP2L CKS1B CLDN1 CLDN7 CLEC2D CLGN CLIC5 CLMP CLSPN CLSTN3 CMTM3 CNKSR2 CNTRL COBLL1 COL10A1 COL12A1 COL4A2 COL4A6 COL6A1 COL6A2 COXFA4L3 CPAMD8 CPAP CPED1 CRIM1 CRISPLD2 CRLF2 CRTAM CSPG4 CST2 CST7 CTDSPL2 CTSF CUL7 CXCL11 CYBB CYP1B1 CYP2S1 DACH1 DBF4 DBF4B DBNDD1 DCK DCLK1 DDIAS DDN DENND2A DEPDC1 DEPDC1B DESI2 DGKI DHFR DHFR2 DIAPH3 DIPK1B DLGAP5 DMTN DNA2 DNAAF11 DNAH7 DNAJC22 DNAJC28 DNAJC9 DSCC1 DSG2 DTL DUS4L-BCAP29 DUSP10 DYRK1B E2F1 E2F8 ECHDC3 ECM1 ECM2 EEF1AKMT2 EFCAB5 EFR3B EGR3 ELAPOR1 ELF3 ELOVL6 EMB EME1 EML1 ENPP1 ENTPD1 ENTPD3 EPB41L4B EPPK1 ERFE ERGIC2 ERLIN1 ERMP1 ESAM ESCO2 ESPN ETS2 EXO1 EZH2 F13A1 F2RL1 F2RL3 FAM111B FAM117A FAM13B FAM13C FAM161A FAM187A FAM32A FAM78A FAM81A FANCA FANCB FANCD2 FANCI FBP1 FBXO10 FBXO43 FBXO5 FBXW10 FEN1 FGF11 FGFR3 FGFRL1 FHAD1 FHL2 FIRRM FKBP10 FKBP5 FN1 FOXM1 FRAS1 FZD8 GAA GABPB2 GABRR2 GALNT16 GALNT5 GAREM1 GARIN1A GAS2L3 GBE1 GCNA GDE1 GDPD1 GFRA1 GGH GHDC GINS1 GINS2 GINS3 GJA1 GK GLCE GLRB GLYR1 GOLGA8H GOLGA8O GPNMB GPR137 GPR15 GPR61 GPSM2 GREB1L GRIN2A GTSE1 GUCY1A2 GUCY1B1 H1-2 H1-4 H2AC11 H2AC12 H2AC13 H2AC14 H2AC15 H2AC17 H2AC19 H2AC21 H2AC4 H2AX H2BC1 H2BC11 H2BC12 H2BC13 H2BC14 H2BC15 H2BC17 H2BC21 H2BC3 H2BC5 H2BC6 H3-3A H3C1 H3C10 H3C12 H3C13 H3C15 H3C2 H3C3 H4C1 H4C11 H4C12 H4C14 H4C15 H4C2 H4C3 H4C8 H4C9 HASPIN HBP1 HELLS HES2 HJURP HLA-DPA1 HLA-DPB1 HLA-DRB1 HLA-DRB5 HLX HMBOX1 HMGB2 HMGN2 HMGN5 HMOX1 HMSD HNF4G HOOK1 HROB HSD11B1L HSPB8 HTR1D HYAL3 HYDIN ICMT ID1 IDNK IDUA IER5L IFI27 IFI44L IFI6 IFITM1 IFITM10 IGF2BP2 IGFBP1 IGFBP5 IGSF3 IL24 IMPG2 INHBB INSYN2A IQGAP3 IRF9 ITGA10 ITGA6 IZUMO4 JAM3 JCAD JMJD8 KDM7A KHK KIF11 KIF14 KIF18B KIF20A KIF20B KIF22 KIF23 KIF24 KIF2C KIFC1 KITLG KLHDC1 KLHL28 KLHL29 KNL1 KNTC1 KPNB1 KREMEN1 KRT81 LAMA4 LAMP3 LBH LBHD1 LEKR1 LHPP LIG1 LITAF LMCD1 LMF1 LMNB1 LMNB2 LMNTD2 LPL LRGUK LRP1B LRP8 LRRC20 LRRC26 LRRC3 LRRC56 LRRC73 LRRC8C LRRK1 LSAMP LY96 LYAR LYL1 LYPLA1 LZTFL1 LZTS1 MACROD2 MAD2L1 MAEL MAF MAGED4B MAOB MAP1LC3A MAP7 MAP7D3 MB21D2 MBOAT1 MCM10 MCM2 MCM5 MCM6 MCM7 MCM8 MED20 MELK MFSD2A MGAM MGLL MICAL2 MKI67 MKX MMAA MMS22L MND1 MNMIP1 MOXD1 MRPS27 MTFR2 MTHFR MTUS1 MUC4 MUC5AC MUC5B MX1 MYB MYBL2 MYO10 MYO19 MYO5B MYO7A NAGLU NATD1 NCAPG NCAPG2 NCAPH NCK2 NCMAP NDNF NEB NEIL3 NEK10 NEK2 NEK8 NEURL1B NFIA NGF NHERF1 NHSL1 NHSL2 NIPAL1 NKX3-2 NLGN1 NLRP3 NMU NOD1 NOS1AP NOSTRIN NOTCH3 NOX5 NOXA1 NRBF2 NRCAM NRGN NUCB2 NUF2 NUP210 NUSAP1 NYAP2 OAS1 OAS2 OAS3 OGN OIP5 OLFML3 OPRL1 OR10A2 OR2M3 OR2M4 ORC1 ORC6 OSMR OSTM1 OVGP1 OXTR P3H3 P3H4 PADI3 PAG1 PAQR4 PAQR6 PARP15 PARPBP PASK PATL2 PAX5 PAX9 PBK PCBP3 PCDH20 PCLAF PCNA PCOLCE2 PCSK4 PDE1C PDK4 PEAR1 PEG10 PGM2L1 PHLPP1 PI16 PIEZO2 PIF1 PITPNM3 PJVK PKMYT1 PLA2G4C PLAC8 PLB1 PLCE1 PLCH1 PLCH2 PLEKHA6 PLK4 PLOD2 PNPLA7 POC1A POGLUT3 POLA2 POLE POLE2 POLN POLQ POU2F2 POU5F1 PPFIBP2 PPIC PPP1R1C PPP2R2C PRC1 PRDM1 PRELID2 PRH2 PRIM1 PRKAR2A PROKR1 PROX1 PRRT1 PRSS2 PSAT1 PTGES PTGS2 PTN PTPN18 R3HDM2 RAB3B RAD23B RAD51 RAD51AP1 RAD54B RAD54L RAMAC RAMP1 RARRES2 RASGRF1 RASL10A RBL1 RBM44 RBM47 RBPJ RECQL4 REEP1 REEP6 RELN RFESD RGCC RGS20 RGS9BP RHOU RIBC2 RIMS2 RNASEH2A RNF112 RNF26 RNF44 RPL39L RRM1 RRM2 RTKN2 RTL9 RUMY1 RUMY2 RUMY3 S100A1 SACK1D SACK1H SALL2 SAMD4B SAPCD2 SATB1 SCAMP1 SCARA3 SCG2 SCIN SCO2 SCRG1 SCX SDR16C5 SEMA3F SEMA6D SERPINA1 SERPINE2 SERPINE3 SEZ6L2 SFN SFXN2 SGO1 SGO2 SHANK2 SHCBP1 SHISA3 SIGMAR1 SIK1 SIKE1 SKA1 SKA3 SLAMF7 SLC16A13 SLC17A5 SLC22A4 SLC25A20 SLC26A11 SLC26A4 SLC2A14 SLC2A3 SLC31A2 SLC36A1 SLC38A7 SLC43A2 SLC43A3 SLC45A1 SLC48A1 SLC4A4 SLC67A1 SLCO1B3 SLF1 SMAD9 SMARCD3 SMC4 SMCO4 SMIM31 SNAP91 SNED1 SNX10 SPA17 SPAG5 SPATA17 SPC24 SPC25 SPDEF SPOCD1 SQSTM1 SSR1 SSX1 ST14 ST3GAL5 ST6GALNAC2 ST8SIA1 STAT2 STEAP1B STK26 STK31 STMN3 STPG4 STX12 STXBP5L SUSD3 SYNPO SYP SYPL2 SYT2 TACC3 TBC1D17 TBC1D31 TCF12 TCP11L2 TEDC2 TESC TET1 TEX30 TG TGFB1I1 THAP10 THBS3 TICRR TK1 TK2 TLR5 TMEM102 TMEM123 TMEM150A TMEM156 TMEM200B TMEM217 TMEM225B TMEM71 TMEM86A TMEM97 TMPO TMPPE TNFRSF13C TNFRSF1B TNFSF18 TOMM5 TONSL TOP2A TP73 TPM2 TPMT TPX2 TRABD2A TRAIP TRAPPC6A TRIL TRIM29 TRIM6 TRIP13 TROAP TRPC3 TSNARE1 TSNAXIP1 TSPAN12 TSPAN2 TSSK3 TTC21A TTF2 TTK TXK TXNDC16 TYMS UAP1L1 UBE2C UBE2T UHRF1 USP1 USP13 USP37 VASH2 VGLL4 VMAC VRK1 VSIG10 VWA2 WDHD1 WDR62 WDR76 WNK4 WWC1 XAF1 XK XKRX XRCC2 YPEL2 ZC3H6 ZCWPW1 ZFTA ZGRF1 ZNF25 ZNF320 ZNF367 ZNF467 ZNF488 ZNF519 ZNF599 ZNF618 ZNF714 ZNF724 ZNF726 ZNF836 ZNF90 ZWILCH ZWINT
Column: 40364_2025_856_MOESM10_ESM.xlsx-Diff_genes_heatmap_piR775-contr-Unnamed_4

Paper: PMC12584290
